Paper: PMC12013567
Source: Rummagene, which extracts columns of genes from supplementary tables. Genes are given as human symbols even where the study used another organism, and not in the table's order.

Column: gutjnl-74-5-s012.xlsx-Supplementary_Material_3_eQTL-probeID
Genes (1112): AAGAB AAR2 ABI3 ABI3BP ACAD10 ACTG2 ACVR1 ACY1 ADAMTS6 ADCY1 ADGRB2 ADGRD1 ADGRE3 ADGRL3 ADIPOQ ADNP ADSL AGO3 AHDC1 AKAP12 AKAP8 AKT3 ALG8 ALKAL2 AMBRA1 AMIGO2 AMPD2 ANAPC10 ANAPC15 ANGPTL2 ANKAR ANKRD11 ANKRD52 ANO9 ANP32A ANP32B ANXA1 ANXA4 APLP1 ARF5 ARF6 ARHGAP30 ARHGAP35 ARHGAP39 ARID1A ARID4B ARNT ARSK ARTN ASPHD1 ASPN ATF3 ATG3 ATP5F1B ATP5MG ATP6V0D1 ATP6V0D2 ATP6V0E1 ATP8A2 ATXN7L1 AVIL AVPR1B AZGP1 B4GALNT4 BACH2 BAIAP2L1 BASP1 BATF2 BCKDK BCL2L1 BCL2L2 BCL6 BCLAF1 BEST2 BFSP1 BHLHA15 BICRA BIN2 BLTP2 BLVRB BMI1 BMP4 BMP6 BPGM BRD8 BRMS1 BRSK1 BUB1B BUD13 C11orf86 C14orf93 C16orf54 C16orf86 C1QB C1QC C1S C4BPB CABYR CACHD1 CACNB1 CAMK1 CAMK2D CARD16 CARM1 CARMIL2 CARNMT1 CASP10 CATSPER3 CAVIN1 CBX7 CCDC12 CCDC152 CCDC157 CCDC28B CCDC43 CCDC51 CCDC71 CCDC80 CCDC89 CCL19 CCN1 CCNE2 CCNJ CCNK CCNT1 CD163 CD1C CD248 CD300LF CD320 CD53 CD68 CD7 CD70 CD82 CD86 CD8A CD93 CDAN1 CDC42EP2 CDC42EP4 CDK15 CDK17 CDK4 CDK9 CDKN2B CDX1 CEACAM5 CEBPA CENPF CENPW CEP135 CEP295NL CEP350 CEP78 CFAP92 CHAC1 CHAT CHCHD1 CHCHD3 CHD4 CHST14 CHTF18 CHTF8 CIMAP1C CINP CISH CLASRP CLDN12 CLEC2B CLEC3B CLK1 CLK2 CMAS CMTM4 CNBD2 CNFN CNIH2 CNIH3 CNOT10 CNPY2 CNTD1 COMMD3 COPB2 COPG1 COPS5 COQ9 CORO1B CORO1C COX5A CPEB2 CPEB4 CPLANE1 CPLX2 CPSF6 CRABP2 CRADD CRTC1 CSF1R CSF2RB CSMD3 CSNK1D CSNK2A1 CSRNP1 CTCF CTDSPL2 CTH CTRL CX3CL1 CXCL2 CXCR4 CYB561D1 CYP3A4 CYP4X1 CYP51A1 DAAM1 DCAF12 DCLRE1B DCN DCUN1D2 DDIT4 DDX19A DDX23 DDX28 DDX41 DEFA5 DEGS1 DEPP1 DGKI DGKZ DHX30 DIAPH3 DLL4 DMC1 DNAH9 DNAJC1 DNAJC14 DNAJC2 DNAJC4 DNAJC5 DNASE1L3 DNASE2B DOK1 DOLPP1 DPCD DPH5 DPM3 DQX1 DRG1 DRGX DST DTHD1 DUOX2 DUSP12 DUSP2 DUSP26 DUSP28 E2F7 EAPP EDN1 EDNRA EEA1 EFCC1 EFEMP1 EFNA4 EGLN3 EGR1 EID1 EIF1 EIF2AK3 EIF2B1 EIF2B4 EIF3G EIF3I EIF4EBP1 EIF4H EIF5 ELAC1 ELAVL4 ELK4 ELMOD2 ELOC ELOF1 EMC7 EML2 EMP3 ENPP1 EPHA7 EPHB2 ERBB3 ERI3 ERLIN1 ESRRA EWSR1 EXOC3L1 FA2H FAAP100 FAF2 FAM117A FAM168A FAM184A FAM209A FAM219A FAM24B FAM89B FAT3 FBN1 FBRS FBXL13 FBXL8 FBXO28 FBXO4 FBXW4 FCGR3A FCRL1 FGF1 FGF10 FGFR1OP2 FHDC1 FHL5 FICD FILIP1L FITM1 FKBP10 FKBP3 FKBP5 FLI1 FLT1 FMNL1 FMNL3 FOLR2 FOSL2 FOXA2 FOXO1 FSCN3 FSTL1 FXYD3 FYN FYTTD1 GAP43 GAPDH GEMIN2 GEMIN5 GFI1B GFPT2 GHDC GID4 GLI1 GNAI2 GON7 GOT1 GPAA1 GPD1 GPLD1 GPM6A GPR162 GPR39 GPRC5B GPSM2 GRAMD2A GRAP GRB7 GRK2 GTF2H3 GTF3C2 H2AC20 H2AC7 H2BC15 H2BC26 H3-3B H3C13 HAND2 HARBI1 HCK HDAC1 HDIP1 HECTD2 HECW2 HEG1 HES1 HESX1 HEY2 HGH1 HIC2 HIGD1B HINT2 HIRIP3 HLF HM13 HNRNPA1 HNRNPK HNRNPR HNRNPUL1 HOXB13 HOXB7 HOXD13 HPCA HPGDS HS3ST1 HS6ST1 HSF4 HTR3E HTRA2 HVCN1 HYAL2 HYDIN HYPK ICAM2 IDH1 IER3IP1 IFI44L IFT20 IFT80 IGFBP3 IGFBP6 IGSF3 IL17RE IL1RAP IMMP1L IMP3 IMPDH2 ING1 INHBA INO80D INTS15 INTS2 INTS6 IPO13 IQANK1 IRAG2 IRF9 ISCA2 ISOC1 ITGA6 ITGAM ITGB4 ITGBL1 ITM2C ITPRID1 JAM2 JAZF1 JMJD1C JMJD4 KANSL3 KAT6B KBTBD4 KCNA3 KCNAB2 KCNB2 KCNK13 KCTD21 KCTD7 KDELR1 KIAA0586 KIAA1614 KIAA1958 KIF11 KLHL11 KLHL18 KLHL41 KLK13 KMT2D KMT5B KNL1 KNTC1 KPNA6 KRT40 KYNU L3MBTL1 LAMA2 LDHA LDLRAD4 LEF1 LGI1 LIPE LMCD1 LMNB2 LOC730098 LOXL1 LPAR6 LRCH3 LRFN3 LRP4 LRRC17 LRRC4C LRRC8D LSP1 LTB LTO1 LYAR LYPD6 LYRM7 LYVE1 MAD2L1BP MAD2L2 MADCAM1 MAFF MAFG MAL MALSU1 MAML2 MANF MAP2K1 MAP3K4 MAP7D1 MAPK7 MAPKAPK2 MARS1 MATCAP1 MATK MAU2 MBNL2 MCM10 MCM2 MCRIP1 MCRS1 MDH1 ME1 MED12L MED29 MED9 MEF2C MEGF8 MESP2 METAP1 MEX3A MEX3D MFAP1 MFAP4 MFAP5 MFNG MGA MIEF1 MISP3 MKI67 MLLT10 MMADHC MME MMP11 MMP19 MN1 MOGAT2 MOV10 MRGPRF MRPL1 MRPL22 MRPL3 MRPL46 MRPS31 MRTFA MS4A6A MSANTD4 MSL2 MT1F MTA1 MTERF3 MTMR11 MTX1 MUSTN1 MVK MYBPC1 MYCT1 MYD88 MYG1 MYL6 MYL9 MYO1G MZB1 N4BP1 NAA50 NAE1 NAF1 NCAM2 NCAPH NCKAP1L NCSTN NDST2 NDUFA5 NDUFB7 NECTIN4 NEDD9 NEGR1 NEK2 NETO2 NEUROD1 NF2 NFATC1 NHEJ1 NIFK NIPA1 NKAIN3 NKIRAS2 NLK NME3 NOD2 NPAS1 NPIPA7 NR1D1 NR1H3 NR2C2AP NR2F1 NR5A2 NREP NRF1 NRG1 NRN1 NRP2 NRROS NRXN3 NSMAF NSRP1 NUDT3 NUDT6 NUP153 NUP160 NUP188 NUP58 NXT1 ORAI3 ORC6 OSGEPL1 OSR2 OTOP2 OTUD4 PA2G4 PABPC1 PAF1 PAIP1 PAIP2B PAQR7 PARN PARP12 PAX4 PBXIP1 PCBP4 PCDH17 PCDHGA5 PCDHGB1 PCGF5 PCLAF PCMT1 PCNX3 PCOLCE2 PCSK6 PCSK9 PCYT1A PCYT2 PDCD1 PDCD2L PDCL3 PDE1B PDE4B PDE6D PDE9A PDGFB PDK4 PDLIM7 PDRG1 PDS5B PEA15 PELI3 PHAF1 PHF13 PHF3 PHF5A PHF7 PHKG1 PHLDA1 PHLDA3 PIK3C2A PIK3CG PINK1 PIP4P1 PIP4P2 PIP5K1C PIPOX PITPNB PITPNM1 PKM PLAA PLAAT4 PLAU PLCB3 PLCD4 PLCG2 PLCXD2 PLEKHG2 PLEKHG6 PLEKHM2 PLN PLPP1 PLPP3 PLSCR3 PMP2 PMPCA PODNL1 POFUT1 POLD1 POLQ POLR2G POLR2H POLR3GL POP4 POU2F3 PPAN PPFIBP1 PPL PPM1B PPP1R10 PPP1R16B PPP1R1B PPP2CA PPP2R5B PPP3CA PRDM16 PRIMA1 PRKAB2 PRKAG2 PRKAR2A PRKCZ PRMT1 PRMT9 PROM2 PROS1 PRPF40B PRPH PRR15 PRRC2C PRRG4 PRRT3 PRRX1 PSMA2 PSMA6 PSMB10 PSMB4 PSMB6 PSMC3IP PSMD1 PSTPIP2 PTCD3 PTGES3 PTGIR PTGIS PTGS1 PTGS2 PTPN9 PTPRR PTRHD1 PYGO2 PZP QTRT1 QTRT2 R3HDM2 RAB13 RAB14 RAB18 RAB1B RAB3GAP1 RAB42 RAB5B RABL3 RACGAP1 RAF1 RALGPS1 RAMP2 RAPGEF1 RAPGEFL1 RARS1 RASA2 RASD1 RASGRF1 RASGRF2 RASGRP2 RASGRP4 RASL12 RASSF1 RBBP4 RBL1 RBM5 RCAN2 REC8 REM1 RFC3 RFX6 RGPD3 RGS13 RGS22 RHEB RHEBL1 RIIAD1 RILPL1 RIMKLB RIPK4 RMND5B RND3 RNF11 RNF122 RNF144B RNF220 RNF41 RORB RORC RPE RPL23 RPL30 RPL37 RPL41 RPS12 RPS27A RRS1 RSRC2 RTN2 RTN4R RUBCN RUMY2 RXFP4 S100A10 S100A11 S100Z S1PR3 SAFB SALL1 SAMD10 SAMD9 SART1 SBDS SCAF1 SCAMP3 SCARF2 SCG2 SDF2 SDF4 SDHB SDR16C5 SDS SEC24C SEC63 SECISBP2L SEMA3G SEMA4C SERPING1 SETD1A SF3A1 SFPQ SFR1 SFRP2 SGCG SGK3 SH2B3 SH2D6 SH2D7 SH3BP5 SHANK2 SHC1 SHC3 SHC4 SHISAL1 SHISAL2A SIGLEC8 SKAP2 SKI SLA2 SLAMF1 SLAMF6 SLC16A13 SLC19A2 SLC25A20 SLC26A6 SLC29A1 SLC29A2 SLC30A7 SLC4A9 SLC71A1 SLC7A5 SLC7A6OS SLC9A9 SLITRK6 SLTM SMAD7 SMARCC1 SMIM5 SNAI2 SNCAIP SNURF SNX3 SOAT1 SOBP SOCS3 SOX12 SOX18 SOX6 SOX9 SPACA9 SPAG4 SPCS1 SPEN SPIB SPN SPP1 SPRY1 SPSB3 SRRM2 SRRT SRSF10 SRSF11 SSUH2 ST18 ST3GAL2 ST8SIA4 STAC STAP1 STARD3NL STARD7 STARD9 STAT2 STAT3 STK3 STK40 STOML2 STX12 STX19 STX5 SUGCT SULT1B1 SUPT6H SWAP70 SWT1 SYNC SYNCRIP SYNE2 SYT17 TAF12 TAF6 TALDO1 TARDBP TAS1R3 TBC1D10A TBC1D10B TBC1D13 TBC1D24 TBL3 TBX3 TCF3 TCF7L2 TCTN1 TENT5B TET3 TGFB3 TGFBR2 TGM2 TGM3 THAP12 THAP6 TIA1 TIGIT TIMELESS TINF2 TIPARP TKFC TLE3 TLK2 TM7SF2 TMA7 TMEM100 TMEM11 TMEM117 TMEM126B TMEM131 TMEM161B TMEM182 TMEM198 TMEM203 TMEM236 TMEM240 TMEM243 TMEM25 TMEM63C TMEM71 TMEM87A TMSB10 TNFAIP1 TNFAIP8 TNFRSF1A TNRC6B TNRC6C TOB2 TOX TOX3 TPM2 TPM4 TPPP3 TPRG1 TRA2A TRAF7 TRAFD1 TRAM1L1 TRAPPC1 TRAPPC3 TRAPPC8 TREML2 TRIB1 TRIM25 TRIM8 TRMT13 TRPM5 TRRAP TSPAN2 TTF1 TUBB4B TUBG1 TULP3 TWNK UBALD2 UBAP2 UBAP2L UBE2C UBE2O UBE2Q1 UBE2S UBN2 UBR3 UBXN4 UBXN8 UFC1 UQCC4 UQCRB URGCP USF2 USP25 USP30 USP32 USP42 USP8 USPL1 VIM VMP1 VPS18 VPS26B VPS37C VTA1 WBP4 WDR3 WDR47 WDR49 WDR53 WDR70 WDR76 WDR83 WDTC1 WNK4 WNT10A WNT10B WSB1 XKR4 XPA XPO7 YAF2 YPEL2 ZBTB38 ZBTB39 ZBTB45 ZBTB46 ZC3H10 ZC3H11A ZC3H14 ZC3H15 ZCCHC14 ZDHHC1 ZDHHC12 ZDHHC18 ZDHHC23 ZFPM2 ZMAT5 ZMYND11 ZNF106 ZNF148 ZNF18 ZNF225 ZNF250 ZNF251 ZNF287 ZNF300 ZNF366 ZNF367 ZNF383 ZNF385A ZNF395 ZNF398 ZNF416 ZNF428 ZNF430 ZNF442 ZNF473 ZNF510 ZNF513 ZNF532 ZNF570 ZNF572 ZNF609 ZNF620 ZNF672 ZNF676 ZNF687 ZNF710 ZNF747 ZNF771 ZNF814 ZNF850 ZNF853 ZNF92 ZRANB2 ZSCAN32

Column: gutjnl-74-5-s012.xlsx-Supplementary_Material_3_eQTL-Gene
Genes (1113): AAGAB AAR2 ABI3 ABI3BP ACAD10 ACTG2 ACVR1 ACY1 ADAMTS6 ADCY1 ADGRB2 ADGRD1 ADGRE3 ADGRL3 ADIPOQ ADNP ADSL AGO3 AHDC1 AKAP12 AKAP8 AKT3 ALG8 ALKAL2 AMBRA1 AMIGO2 AMPD2 ANAPC10 ANAPC15 ANGPTL2 ANKAR ANKRD11 ANKRD52 ANO9 ANP32A ANP32B ANXA1 ANXA4 APLP1 ARF5 ARF6 ARHGAP30 ARHGAP35 ARHGAP39 ARID1A ARID4B ARNT ARSK ARTN ASPHD1 ASPN ATF3 ATG3 ATP5F1B ATP5MG ATP6V0D1 ATP6V0D2 ATP6V0E1 ATP8A2 ATXN7L1 AVIL AVPR1B AZGP1 B4GALNT4 BACH2 BAIAP2L1 BASP1 BATF2 BCKDK BCL2L1 BCL2L2 BCL6 BCLAF1 BEST2 BFSP1 BHLHA15 BICRA BIN2 BLTP2 BLVRB BMI1 BMP4 BMP6 BORCS8-MEF2B BPGM BRD8 BRMS1 BRSK1 BUB1B BUD13 C11orf86 C14orf93 C16orf54 C16orf86 C1QB C1QC C1S C4BPB CABYR CACHD1 CACNB1 CAMK1 CAMK2D CARD16 CARM1 CARMIL2 CARNMT1 CASP10 CATSPER3 CAVIN1 CBX7 CCDC12 CCDC152 CCDC157 CCDC28B CCDC43 CCDC51 CCDC71 CCDC80 CCDC89 CCL19 CCN1 CCNE2 CCNJ CCNK CCNT1 CD163 CD1C CD248 CD300LF CD320 CD53 CD68 CD7 CD70 CD82 CD86 CD8A CD93 CDAN1 CDC42EP2 CDC42EP4 CDK15 CDK17 CDK4 CDK9 CDKN2B CDX1 CEACAM5 CEBPA CENPF CENPW CEP135 CEP295NL CEP350 CEP78 CFAP92 CHAC1 CHAT CHCHD1 CHCHD3 CHD4 CHST14 CHTF18 CHTF8 CIMAP1C CINP CISH CLASRP CLDN12 CLEC2B CLEC3B CLK1 CLK2 CMAS CMTM4 CNBD2 CNFN CNIH2 CNIH3 CNOT10 CNPY2 CNTD1 COMMD3 COPB2 COPG1 COPS5 COQ9 CORO1B CORO1C COX5A CPEB2 CPEB4 CPLANE1 CPLX2 CPSF6 CRABP2 CRADD CRTC1 CSF1R CSF2RB CSMD3 CSNK1D CSNK2A1 CSRNP1 CTCF CTDSPL2 CTH CTRL CX3CL1 CXCL2 CXCR4 CYB561D1 CYP3A4 CYP4X1 CYP51A1 DAAM1 DCAF12 DCLRE1B DCN DCUN1D2 DDIT4 DDX19A DDX23 DDX28 DDX41 DEFA5 DEGS1 DEPP1 DGKI DGKZ DHX30 DIAPH3 DLL4 DMC1 DNAH9 DNAJC1 DNAJC14 DNAJC2 DNAJC4 DNAJC5 DNASE1L3 DNASE2B DOK1 DOLPP1 DPCD DPH5 DPM3 DQX1 DRG1 DRGX DST DTHD1 DUOX2 DUSP12 DUSP2 DUSP26 DUSP28 E2F7 EAPP EDN1 EDNRA EEA1 EFCC1 EFEMP1 EFNA4 EGLN3 EGR1 EID1 EIF1 EIF2AK3 EIF2B1 EIF2B4 EIF3G EIF3I EIF4EBP1 EIF4H EIF5 ELAC1 ELAVL4 ELK4 ELMOD2 ELOC ELOF1 EMC7 EML2 EMP3 ENPP1 EPHA7 EPHB2 ERBB3 ERI3 ERLIN1 ESRRA EWSR1 EXOC3L1 FA2H FAAP100 FAF2 FAM117A FAM168A FAM184A FAM209A FAM219A FAM24B FAM89B FAT3 FBN1 FBRS FBXL13 FBXL8 FBXO28 FBXO4 FBXW4 FCGR3A FCRL1 FGF1 FGF10 FGFR1OP2 FHDC1 FHL5 FICD FILIP1L FITM1 FKBP10 FKBP3 FKBP5 FLI1 FLT1 FMNL1 FMNL3 FOLR2 FOSL2 FOXA2 FOXO1 FSCN3 FSTL1 FXYD3 FYN FYTTD1 GAP43 GAPDH GEMIN2 GEMIN5 GFI1B GFPT2 GHDC GID4 GLI1 GNAI2 GON7 GOT1 GPAA1 GPD1 GPLD1 GPM6A GPR162 GPR39 GPRC5B GPSM2 GRAMD2A GRAP GRB7 GRK2 GTF2H3 GTF3C2 H2AC20 H2AC7 H2BC15 H2BC26 H3-3B H3C13 HAND2 HARBI1 HCK HDAC1 HDIP1 HECTD2 HECW2 HEG1 HES1 HESX1 HEY2 HGH1 HIC2 HIGD1B HINT2 HIRIP3 HLF HM13 HNRNPA1 HNRNPK HNRNPR HNRNPUL1 HOXB13 HOXB7 HOXD13 HPCA HPGDS HS3ST1 HS6ST1 HSF4 HTR3E HTRA2 HVCN1 HYAL2 HYDIN HYPK ICAM2 IDH1 IER3IP1 IFI44L IFT20 IFT80 IGFBP3 IGFBP6 IGSF3 IL17RE IL1RAP IMMP1L IMP3 IMPDH2 ING1 INHBA INO80D INTS15 INTS2 INTS6 IPO13 IQANK1 IRAG2 IRF9 ISCA2 ISOC1 ITGA6 ITGAM ITGB4 ITGBL1 ITM2C ITPRID1 JAM2 JAZF1 JMJD1C JMJD4 KANSL3 KAT6B KBTBD4 KCNA3 KCNAB2 KCNB2 KCNK13 KCTD21 KCTD7 KDELR1 KIAA0586 KIAA1614 KIAA1958 KIF11 KLHL11 KLHL18 KLHL41 KLK13 KMT2D KMT5B KNL1 KNTC1 KPNA6 KRT40 KYNU L3MBTL1 LAMA2 LDHA LDLRAD4 LEF1 LGI1 LIPE LMCD1 LMNB2 LOC730098 LOXL1 LPAR6 LRCH3 LRFN3 LRP4 LRRC17 LRRC4C LRRC8D LSP1 LTB LTO1 LYAR LYPD6 LYRM7 LYVE1 MAD2L1BP MAD2L2 MADCAM1 MAFF MAFG MAL MALSU1 MAML2 MANF MAP2K1 MAP3K4 MAP7D1 MAPK7 MAPKAPK2 MARS1 MATCAP1 MATK MAU2 MBNL2 MCM10 MCM2 MCRIP1 MCRS1 MDH1 ME1 MED12L MED29 MED9 MEF2C MEGF8 MESP2 METAP1 MEX3A MEX3D MFAP1 MFAP4 MFAP5 MFNG MGA MIEF1 MISP3 MKI67 MLLT10 MMADHC MME MMP11 MMP19 MN1 MOGAT2 MOV10 MRGPRF MRPL1 MRPL22 MRPL3 MRPL46 MRPS31 MRTFA MS4A6A MSANTD4 MSL2 MT1F MTA1 MTERF3 MTMR11 MTX1 MUSTN1 MVK MYBPC1 MYCT1 MYD88 MYG1 MYL6 MYL9 MYO1G MZB1 N4BP1 NAA50 NAE1 NAF1 NCAM2 NCAPH NCKAP1L NCSTN NDST2 NDUFA5 NDUFB7 NECTIN4 NEDD9 NEGR1 NEK2 NETO2 NEUROD1 NF2 NFATC1 NHEJ1 NIFK NIPA1 NKAIN3 NKIRAS2 NLK NME3 NOD2 NPAS1 NPIPA7 NR1D1 NR1H3 NR2C2AP NR2F1 NR5A2 NREP NRF1 NRG1 NRN1 NRP2 NRROS NRXN3 NSMAF NSRP1 NUDT3 NUDT6 NUP153 NUP160 NUP188 NUP58 NXT1 ORAI3 ORC6 OSGEPL1 OSR2 OTOP2 OTUD4 PA2G4 PABPC1 PAF1 PAIP1 PAIP2B PAQR7 PARN PARP12 PAX4 PBXIP1 PCBP4 PCDH17 PCDHGA5 PCDHGB1 PCGF5 PCLAF PCMT1 PCNX3 PCOLCE2 PCSK6 PCSK9 PCYT1A PCYT2 PDCD1 PDCD2L PDCL3 PDE1B PDE4B PDE6D PDE9A PDGFB PDK4 PDLIM7 PDRG1 PDS5B PEA15 PELI3 PHAF1 PHF13 PHF3 PHF5A PHF7 PHKG1 PHLDA1 PHLDA3 PIK3C2A PIK3CG PINK1 PIP4P1 PIP4P2 PIP5K1C PIPOX PITPNB PITPNM1 PKM PLAA PLAAT4 PLAU PLCB3 PLCD4 PLCG2 PLCXD2 PLEKHG2 PLEKHG6 PLEKHM2 PLN PLPP1 PLPP3 PLSCR3 PMP2 PMPCA PODNL1 POFUT1 POLD1 POLQ POLR2G POLR2H POLR3GL POP4 POU2F3 PPAN PPFIBP1 PPL PPM1B PPP1R10 PPP1R16B PPP1R1B PPP2CA PPP2R5B PPP3CA PRDM16 PRIMA1 PRKAB2 PRKAG2 PRKAR2A PRKCZ PRMT1 PRMT9 PROM2 PROS1 PRPF40B PRPH PRR15 PRRC2C PRRG4 PRRT3 PRRX1 PSMA2 PSMA6 PSMB10 PSMB4 PSMB6 PSMC3IP PSMD1 PSTPIP2 PTCD3 PTGES3 PTGIR PTGIS PTGS1 PTGS2 PTPN9 PTPRR PTRHD1 PYGO2 PZP QTRT1 QTRT2 R3HDM2 RAB13 RAB14 RAB18 RAB1B RAB3GAP1 RAB42 RAB5B RABL3 RACGAP1 RAF1 RALGPS1 RAMP2 RAPGEF1 RAPGEFL1 RARS1 RASA2 RASD1 RASGRF1 RASGRF2 RASGRP2 RASGRP4 RASL12 RASSF1 RBBP4 RBL1 RBM5 RCAN2 REC8 REM1 RFC3 RFX6 RGPD3 RGS13 RGS22 RHEB RHEBL1 RIIAD1 RILPL1 RIMKLB RIPK4 RMND5B RND3 RNF11 RNF122 RNF144B RNF220 RNF41 RORB RORC RPE RPL23 RPL30 RPL37 RPL41 RPS12 RPS27A RRS1 RSRC2 RTN2 RTN4R RUBCN RUMY2 RXFP4 S100A10 S100A11 S100Z S1PR3 SAFB SALL1 SAMD10 SAMD9 SART1 SBDS SCAF1 SCAMP3 SCARF2 SCG2 SDF2 SDF4 SDHB SDR16C5 SDS SEC24C SEC63 SECISBP2L SEMA3G SEMA4C SERPING1 SETD1A SF3A1 SFPQ SFR1 SFRP2 SGCG SGK3 SH2B3 SH2D6 SH2D7 SH3BP5 SHANK2 SHC1 SHC3 SHC4 SHISAL1 SHISAL2A SIGLEC8 SKAP2 SKI SLA2 SLAMF1 SLAMF6 SLC16A13 SLC19A2 SLC25A20 SLC26A6 SLC29A1 SLC29A2 SLC30A7 SLC4A9 SLC71A1 SLC7A5 SLC7A6OS SLC9A9 SLITRK6 SLTM SMAD7 SMARCC1 SMIM5 SNAI2 SNCAIP SNURF SNX3 SOAT1 SOBP SOCS3 SOX12 SOX18 SOX6 SOX9 SPACA9 SPAG4 SPCS1 SPEN SPIB SPN SPP1 SPRY1 SPSB3 SRRM2 SRRT SRSF10 SRSF11 SSUH2 ST18 ST3GAL2 ST8SIA4 STAC STAP1 STARD3NL STARD7 STARD9 STAT2 STAT3 STK3 STK40 STOML2 STX12 STX19 STX5 SUGCT SULT1B1 SUPT6H SWAP70 SWT1 SYNC SYNCRIP SYNE2 SYT17 TAF12 TAF6 TALDO1 TARDBP TAS1R3 TBC1D10A TBC1D10B TBC1D13 TBC1D24 TBL3 TBX3 TCF3 TCF7L2 TCTN1 TENT5B TET3 TGFB3 TGFBR2 TGM2 TGM3 THAP12 THAP6 TIA1 TIGIT TIMELESS TINF2 TIPARP TKFC TLE3 TLK2 TM7SF2 TMA7 TMEM100 TMEM11 TMEM117 TMEM126B TMEM131 TMEM161B TMEM182 TMEM198 TMEM203 TMEM236 TMEM240 TMEM243 TMEM25 TMEM63C TMEM71 TMEM87A TMSB10 TNFAIP1 TNFAIP8 TNFRSF1A TNRC6B TNRC6C TOB2 TOX TOX3 TPM2 TPM4 TPPP3 TPRG1 TRA2A TRAF7 TRAFD1 TRAM1L1 TRAPPC1 TRAPPC3 TRAPPC8 TREML2 TRIB1 TRIM25 TRIM8 TRMT13 TRPM5 TRRAP TSPAN2 TTF1 TUBB4B TUBG1 TULP3 TWNK UBALD2 UBAP2 UBAP2L UBE2C UBE2O UBE2Q1 UBE2S UBN2 UBR3 UBXN4 UBXN8 UFC1 UQCC4 UQCRB URGCP USF2 USP25 USP30 USP32 USP42 USP8 USPL1 VIM VMP1 VPS18 VPS26B VPS37C VTA1 WBP4 WDR3 WDR47 WDR49 WDR53 WDR70 WDR76 WDR83 WDTC1 WNK4 WNT10A WNT10B WSB1 XKR4 XPA XPO7 YAF2 YPEL2 ZBTB38 ZBTB39 ZBTB45 ZBTB46 ZC3H10 ZC3H11A ZC3H14 ZC3H15 ZCCHC14 ZDHHC1 ZDHHC12 ZDHHC18 ZDHHC23 ZFPM2 ZMAT5 ZMYND11 ZNF106 ZNF148 ZNF18 ZNF225 ZNF250 ZNF251 ZNF287 ZNF300 ZNF366 ZNF367 ZNF383 ZNF385A ZNF395 ZNF398 ZNF416 ZNF428 ZNF430 ZNF442 ZNF473 ZNF510 ZNF513 ZNF532 ZNF570 ZNF572 ZNF609 ZNF620 ZNF672 ZNF676 ZNF687 ZNF710 ZNF747 ZNF771 ZNF814 ZNF850 ZNF853 ZNF92 ZRANB2 ZSCAN32

Column: gutjnl-74-5-s013.csv--name
Genes (155): ABCB11 ADAD1 AFAP1L2 AIMP1 AK1 ALDOC ALOX5 ALOX5AP AMIGO2 ANO7 AQP3 ARHGEF18 ARHGEF5 ATOH1 ATP5F1D ATP6V0E2 AWAT1 B3GNT6 BAG1 BEST2 C10orf53 C11orf86 CABP7 CBFA2T3 CCM2L CD300LF CEACAM7 CELA3A CHP1 CHRNA3 CIB3 CLCA1 CLCN4 CLDN14 CNTFR CORO2B CREB3L3 CYP2A7 CYP4F11 DBN1 DHRS9 DLL1 FAHD2A FAM151A FCGBP FCHO1 FCRL5 FER1L5 FER1L6 FFAR4 FLI1 FNDC11 FRZB FXYD1 FXYD7 FYB1 GALNT16 GALNT8 GAS7 GFI1 GKN1 GNAZ GPN2 GPR148 GPR153 GPR37 HCK HES4 HKDC1 IFNA13 IL10 IL1B INPP5J IRAG2 KIF19 KLK1 KLK3 KRTAP13-2 LCP2 LGI4 LMAN1L LRRC26 LRRN3 MALL MICAL1 MTSS2 MUC17 MUC2 MUC3A NEURL1 NNMT OR13F1 PCED1B PIK3CG PLCG2 PLEKHB1 PLEKHO2 PRPF3 PSMC3IP PSTPIP2 RAC2 RAP1GAP RASSF2 REP15 RETNLB RHOQ RIMS3 SCAP SCEL SEC24C SEMA7A SERPINA1 SERPINF1 SIRT6 SLAMF8 SLC13A2 SLC14A1 SLC16A6 SLC18A3 SLC26A3 SLFN11 SMAD9 SMOC1 SNAPC2 SPDEF SPIB SPNS2 SPTSSB SRMS SYNE1 SYT7 TACSTD2 TEX55 TFF3 TGFBR3L TMEM210 TMEM270 TMEM61 TMEM71 TOM1 TPM2 TPSG1 TRIM40 TRIM56 TSPOAP1 UGT1A1 UGT1A3 UGT1A4 UGT1A5 UNC13D UQCRHL UTP25 VAC14 ZFAND2A ZG16

Column: gutjnl-74-5-s016.xlsx-Table_S4-gene; gutjnl-74-5-s016.xlsx-Table_S4-hSYMBOL
Genes (15): AVIL FOXI1 GNG13 HPGDS HTR3E IRAG2 ITPRID1 KLK13 MATK OGDHL POU2F3 RGS13 SH2D6 SH2D7 TRPM5

Column: gutjnl-74-5-s016.xlsx-Table_S5-gene; gutjnl-74-5-s016.xlsx-Table_S5-hSYMBOL
Genes (17): AVIL AZGP1 BMX CHAT HTR3E IRAG2 ITPRID1 KLK13 OGDHL PIK3CG PLCG2 POU2F3 PSTPIP2 SH2D6 SH2D7 TAS1R3 TRPM5

Column: gutjnl-74-5-s016.xlsx-Table_S6-gene
Genes (7): B4GALNT4 BMX HTR3E IRAG2 SH2D6 SH2D7 TAS1R3

Column: gutjnl-74-5-s016.xlsx-Table_S7-gene
Genes (11): AVIL AZGP1 HCK HPGDS HTR3E MATK PLCG2 PSTPIP2 SH2D6 SH2D7 TRPM5

Column: gutjnl-74-5-s016.xlsx-Table_S8-name
Genes (19): AVIL AZGP1 B4GALNT4 CHAT HCK HPGDS HTR3E IRAG2 KLK13 MATK PIK3CG PLCG2 POU2F3 PSTPIP2 RGS13 SH2D6 SH2D7 TAS1R3 TRPM5
